Paper: PMC12721125 (part 22 of 164)
Source: Rummagene, which extracts columns of genes from supplementary tables. Genes are given as human symbols even where the study used another organism, and not in the table's order.

Column: peerj-13-20467-s006.xlsx-c5_go_v2023_2_Hs_symbols-Unnamed_62
Genes (2015): ATP11A, STRA6, AKT1, ENPP3, CSF3, EIF4G3, SMYD3, KIF4B, ENOPH1, CHMP4A, CRB1, MED8, CCDC88A, RACGAP1, LRP8, MORC3, CRELD1, TCF15, FGF4, EPB42, COL1A1, EPHX2, VPS33A, CDH2, CKS1B, USP14, ING1, BAX, GH1, DEF6, SLCO1C1, XRN1, COL9A2, HTD2, ADGRF5, ITGB2, CCN1, NGFR, MAPK8IP3, ARHGAP5, SOSTDC1, IL18RAP, RAB3B, ANTKMT, F2RL1, PIKFYVE, NSG1, SMG6, SPIRE1, GABRA3, FLOT2, HEXIM1, MTCH2, MSX1, DUSP3, ROCK1, SLC15A2, DHX36, PDGFRB, CDH6, ATP5MF, COG5, ATG10, CABP2, GFER, MESP1, H2AX, CRHR2, CALM2, ST6GALNAC6, DMD, CXCL1, PHB2, FICD, KLF16, IVL, GRP, MICU2, NKX2-5, F8A3, SNX5, KCNQ1, CYP2C9, RAB12, CNKSR3, DNAAF11, FASN, ANG, SHROOM4, H6PD, THG1L, OC90, TUNAR, CCDC78, ERCC8, DRC2, RUNX1, EFNB3, MYH9, THUMPD1, KREMEN1, RAB11A, RETREG2, IGF2R, MEIS1, SAMHD1, KRT73, LEP, OR10AC1, SLC7A5, DYNLT2B, DBF4B, TWIST1, PLAUR, KLHL40, MEIOC, PPT1, SDCBP2, ATP5PB, BMP4, CALHM2, NKX2-1, SULF1, GDF11, MAP2K2, LAT2, CDC25B, DUSP16, NKX2-2, ANO1, MED1, SMC6, PHLDB2, FUCA2, MPO, TSR3, SNX12, MBD2, ECI1, CD28, GRIN3B, BET1, SMURF2, EIF4A3, ATP8B1, GDF9, FNIP1, TFR2, ACBD4, HDAC1, SIRT1, CFAP184, CFL1, HLA-DOA, CYP2J2, SIX3, PHF23, GPC4, ELOVL3, GATC, CRTC1, FGF18, BCAN, CCR6, GHRL, SULF2, BTBD9, CSNK1A1, DCDC1, DPY19L2, C1S, LRP1, AHSG, SH3BP4, SYNJ1, EVC, CFAP206, RTN3, MRPL45, DHX58, RAB7A, SMC2, ATP5PF, NDUFB2, CALM1, PLEK, RBM4B, NEFH, ECT2, NAGK, KCNJ12, CD46, EPHA2, WDR5, SLC24A2, SLC6A4, TNFSF11, DRD5, LCE6A, VPS53, GRIA4, DCTN1, CD200, RRM2, PRMT5, NTN1, FXR1, NDUFA6, CDKL2, DUSP29, RHCG, CACNA1C, TEX19, SLC40A1, STAT3, ERCC2, TMED3, LRRC61, FBXO2, TNF, AREG, TBX5, GATA1, IL4, DCP1A, DTNA, THOC6, C1QTNF8, TFAP2A, ITPKB, TYSND1, CDK1, ZACN, ARL8B, SOX4, CNOT7, AUH, NOL3, UCP2, NPY, RAB3GAP1, PHB1, SEMA3E, TCP1, LRRC8D, ME1, TARBP1, TRAF2, GP6, ARID2, NF1, LARS1, SMARCA4, COPS9, CRYAB, ATP2B3, DNAJC1, TNFAIP6, SMAD7, ASB5, SRP54, PGAM2, RAP1A, GABRG3, TNFSF4, SNX16, FSD1, EIF6, NMT1, EPHA7, BAIAP2, DDX39A, BANK1, PGAP3, SMAD3, LDB1, TBX1, PDGFA, AQP1, ALDH1A3, IRF7, NOS3, ERMP1, COXFA4, VPS11, SAR1B, PCDH15, ARL2, ATP6V1D, AKAP6, NFKB1, ARID5A, CNR2, NLE1, CD1B, NR1H4, PACSIN2, TRIM27, ZMPSTE24, PBX3, CFLAR, CACNG3, CDCA5, LSM10, KMT2B, PTPN3, LEO1, ROCK2, PSMD10, APOC2, ERP44, CSNK1G2, POM121C, NPY5R, PPP1CA, CDK4, CDK5, HSPA1A, CD47, P2RX4, APP, CCL21, GOLPH3L, AZI2, CUL7, LRP4, DDA1, GPAM, CPHXL, CDKN2AIP, CAB39, SIRPA, PFKFB1, FLRT3, FGF10, GPR4, SNX6, SNCB, ATOH8, HDAC6, MRPS30, JADE1, ELK1, LILRB2, ITGAM, CDKN1A, FASTK, ALOX15, BCL3, H3C7, RPTOR, TEK, TAF13, BMP5, IGFBP4, THOC5, AGER, PLA2G3, BABAM1, NGB, TRAPPC6B, ASZ1, PRDX1, CDK6, CNOT10, FCER2, TERF1, MMP9, BBS4, YWHAE, APOBEC3B, ATP5F1E, ATP6AP2, C1QA, DDX20, BECN1, TBC1D20, HOXD4, CLIP3, GOLGA8S, RXRA, SERPING1, DUT, APOH, EYA2, VDAC1, C1QBP, CTNS, TOMM70, CHP2, PGBD5, PABIR1, NOS2, BLOC1S4, GRIN1, SHANK3, CLN8, DELE1, NR1H3, TOR4A, CDH23, CAT, BOLA2B, BCAR3, RFFL, STRADB, SERPINE1, ZWILCH, INHA, FGF9, B2M, COL11A1, CASP2, USO1, ELOVL7, CD74, ITGA2, EXTL3, CHRNA2, SF3A2, CYP4A22, OR10Z1, SNAI1, ALPK1, DNTT, CLEC4E, GPNMB, LRRC4, ASAH1, TGFBR2, PTP4A3, C1GALT1C1L, CRKL, PIGBOS1, CALHM1, ERI3, ARID4A, MOBP, GSN, DEF8, ACSS2, IL17RC, FGF23, AQP11, FERD3L, S1PR1, HDAC7, NDUFS2, ARHGEF2, ATG5, ARC, NOS1AP, DLG1, BANF1, PUF60, SLC34A1, MTCP1, INHBA, ATP7A, CALCA, MUC20, LGMN, BIN1, CCL22, MAP1S, BRCC3, AP3M1, ATF4, HYOU1, CBX7, KRT35, TERT, FCRL3, CCND2, MYO6, CYSLTR1, PRELID1, GBA1, PLCG1, RAET1G, NSMCE3, TBXAS1, DGUOK, CDC7, SPRR2A, PDE4D, CLEC4F, CDC5L, CYP7A1, OGT, IFNA7, SVIL, FLOT1, SIRT2, EP300, KLHL42, GDNF, SLC5A6, PPARD, CR1, CCR2, CNTNAP2, CREBBP, CKLF, CDH4, SNX3, EFCAB7, UTP15, MMP17, PPIB, HPS5, MTMR7, CDH19, BCL2L2, ZDHHC8, PRKAA2, PTN, CYP4V2, JPH1, HEYL, HEATR3, GPR161, PYCARD, BEST3, RBM42, PLOD3, PCSK1, HSD17B12, SLC30A4, GAS6, HNRNPD, HPCA, MMP2, EIF3E, C4BPA, SCRIB, MERTK, VTCN1, MAGOHB, PDXK, ARHGEF10L, ASH1L, RAD21, ATM, RAB34, GPHRA, SPSB3, HR, FSHR, CLN6, TAOK2, NUDT1, CDC45, DHX29, DERL1, MBTPS1, PCSK9, MYO1H, ZAR1, COX8A, DSG4, CCNA1, CRABP2, FASLG, CACNG1, SRF, DRG2, HSD17B10, FAM86B2, TMEM237, DUSP22, CSF1, EPHX1, ATP1B2, MALT1, MMACHC, GSK3B, TSSK6, FGF2, DCHS1, MAPK8, TMT1A, PURA, CLK2, POLR3B, SELP, KCNE2, SLC10A7, DAB2IP, PKDCC, E2F1, JAM3, ESRRB, HNRNPC, CLDN1, BEST4, CD276, CYP1A1, PDE4A, EXOSC4, CYP3A4, LGALS3, ARHGEF17, ANXA8, CLTA, LRRTM3, RASA4B, VNN2, CGAS, AEBP1, POFUT3, ATP6V0A4, C6, TPGS1, RNF2, NDUFC1, ARSB, CACNB3, GEM, NCOA1, DGKZ, TERF2, AMOTL1, ARTN, KAT7, PAK3, OSGEP, TERF2IP, SLC7A10, NPC1, CPTP, FKBP1B, TWF2, TSLP, HLA-G, SERPINF2, H2BC11, NR1D2, KCND3, CD58, OCLN, PAX8, LRP2, HOXC11, CYFIP1, PANO1, BMPR1B, CTH, HACD2, CD1D, CSPG5, MED6, ASAH2, MEP1A, FGFR3, CACNG7, CD160, EML3, SHQ1, IPO7, OGFOD2, PER1, JPH3, CYP11B2, BOD1L1, PAWR, EVL, NOM1, STC2, ARHGAP32, HPRT1, MCFD2, OAT, PIK3CA, FOXA2, CNBP, FGB, CENPW, JADE2, USH2A, GNAQ, IGFBP1, GSDME, DST, RNF121, DEFB112, CREB3L3, DKK1, NF2, APPL2, AKAP4, ARHGAP40, MT-ND2, SOCS3, AP2B1, SEPTIN9, SULT4A1, ATP2A1, CEP192, NDST1, NOCT, ARHGDIA, TNXB, JAK3, UCHL1, BMP6, OR51E2, HUWE1, ATP9B, SLC18A3, PGLYRP3, APOE, ATF2, CFAP141, COMMD6, CCNI, LMNA, TREX1, CCR3, CARD16, HSPG2, HOXA13, UMOD, CLDN11, TAS2R46, CSH2, IL10, RNF125, MEGF11, CAVIN3, PPP6R3, PDPK1, ARNT, CAMK2A, PLAU, DXO, SERPINF1, POMT2, TJP2, MTMR8, SLC39A10, FOXP3, PREB, ADK, PTF1A, COA8, IL33, INTS3, ELOVL5, ATP8A2, RFWD3, HOXB7, CHMP1A, BRD4, SPOUT1, SLFN13, HMGB1, FAM110A, TAF11L3, ZFPM1, AGBL1, DDX5, CPAP, GOLGA8M, TSC22D4, KCNK4, ARR3, FBP1, IFNL3, CASS4, XKR5, AXIN1, GLRX2, IAPP, CCNYL1, COL13A1, ANGEL1, GUF1, CKAP4, PMP22, APOBEC3H, NDE1, CDC42EP5, KLF9, KL, CACNB2, CLDN3, CPS1, MMP12, SRPX, LRAT, HIKESHI, SELENOS, AKAP5, DNAH3, OSR1, POLA1, FOXN4, MON2, CACUL1, GPRASP3, TMPRSS6, RYR2, GLMN, NKX6-1, CD79A, AJAP1, ATXN7L3, SFTPD, TNFAIP3, EHHADH, DNAJA3, CLCN4, PRKAA1, INPP5K, GATM, JMJD8, ATP6V0D2, RAD23A, GABRB2, CITED2, NRAP, P2RY6, GRIK1, PROM1, VCAM1, FBN2, DHX16, HIF1A, EIF3F, CCL27, GATA6, PLEKHA4, FOXG1, DNASE1L3, MMP16, CASP10, SRMS, PTK7, ACSBG1, MAP2K3, SLAMF8, P2RX7, PPP3CC, SLC26A9, GBP1, VPS33B, CIDEC, NAV3, IGF1, CNIH1, FOXH1, ATP2C2, IL15, HOXD11, IL2, CDK5RAP3, UBXN2B, MAD2L2, TGFA, BRCA1, KRTAP12-2, HPS4, ADAMTS13, PINK1, AP2M1, FMO2, DIRAS2, NBR1, FEZF2, OR1A2, RAC2, EHD3, SMAD4, CHMP7, CD4, KLHL3, HRH1, DKKL1, H3-4, IL1A, HSPA8, NPC2, BTN3A1, LETM1, CD200R1L, SEMA3A, TEC, SESN2, DPP6, CTNND1, KIF5C, MKRN2, SLC17A7, KCNQ5, HTR3C, XPNPEP1, GRIN2B, PAN2, HMGCS2, EIF4B, BAD, ASB2, F2RL2, NR1D1, SUPT3H, SREBF1, AKR1C3, IL13, CCDC22, IFNG, LGALS9, SCNN1B, HS3ST6, SLC17A5, LILRA5, BIN3, DTWD2, MSN, CD99L2, WDR13, KCNJ8, C5AR2, DFFA, VANGL1, MGLL, FOXF1, IFNA2, GALNT16, CRH, MCAT, LIN28A, CXCR4, GFRA1, BAG2, USP50, LMBR1, CDKN1C, STXBP6, CCDC61, ENO1, TLR4, RLIM, FOLR1, GAR1, TRPC4AP, SBDS, LYN, PLCG2, ATP5MG, GDPD1, MAP1B, GATA3, CDK5R1, FANCD2, LAMTOR5, CPSF2, KDM8, GK2, HHIP, LARP1B, CAV1, EIF2AK4, CUL5, MTA1, BRAF, CAMKV, RC3H1, ATG16L1, C2CD3, ANGPT2, TJP1, ANGPTL8, CIT, APOA5, OTOP1, SPTLC3, CTNNA3, HABP2, ERCC4, DENR, BMP10, RAB6C, PTPN18, ANP32B, DRD2, POSTN, TAF1A, CD55, RPS4Y1, BMP2, MACROH2A2, IDO2, APLP1, DYSF, TUBB4A, KIF20B, ACOXL, RBPMS2, TBK1, PINX1, NRDC, ECM1, RPS3, CDK5RAP2, VPS35L, FAM156A, EHD1, IFT38, NOSIP, AP1G1, SETBP1, ALK, CCDC66, ANGPT4, CYTH2, EMC9, SOX5, KRT3, LOC102724560, BPIFB1, NRTN, CIROP, CHST3, BCAR1, AK4, HLA-E, DAW1, HLX, DENND6A, TRIM59, APOC1, ATP2B4, CDX4, SREBF2, MRPL37, CBFA2T3, CDKL3, ALG6, CEBPA, PPIH, HBM, HBG2, GJA1, UHRF1, CNOT12, NEDD4L, CDK2, ANXA6, APAF1, SRSF1, CCNF, AXL, FXN, FABP3, PITPNM1, PDCD2, TAL1, EIF3L, C1QTNF5, ALOX5, CCT2, APC, AP1S1, SHROOM2, EYA1, SYT4, MISP, APPBP2, NAA80, LRRC4B, STAU2, PNPLA8, FZD7, THY1, NCLN, NAMPT, GDF2, ENTPD2, ALDH7A1, OSER1, BLOC1S1, PYDC5, FGFR2, CCKAR, GATA2, CTNNA2, IL36RN, MT-ATP6, RAB27A, BBS2, DHX15, CLEC4M, NAV2, RUVBL2, CARD8, ARRB2, MAP3K14, SLC38A2, CEP57, SHLD2, TRPV4, SKI, RBPJ, DMTN, ATP6V0E1, DDX4, PPP1R3D, ASCC3, PRPS2, MYO9B, REST, MECP2, VPS35, DDX11, ATP5PO, ARAP1, PDCD6IP, BST1, DRC4, SPI1, KLF5, HLA-A, DRD3, ISG15, BCL7C, NMRK2, GBX1, PNLDC1, SPTLC2, HK3, MDK, LAMP2, OR10G7, LACC1, CHD7, CD5, LRIF1, TEX11, HDC, EGLN3, COLGALT2, SLC22A2, SHTN1, SMO, XRCC1, UROS, PTPN6, PAXX, GNPDA1, LYSET, MCM3AP, CELA2A, DYNLT3, PFKM, GCLC, AGTR2, MITF, MYF5, HMGXB4, SDF4, NXF1, AGPAT5, GJB5, CCL8, FBXO45, BLID, STX3, CLDN18, CHRNA7, PDZK1, PDIA3, UBA5, THBS1, CXCL13, HLA-DRB1, DLG3, MMP26, HSP90AA1, TENT5D, GLB1, LLGL1, SLC32A1, MBTPS2, ADCY8, JUND, F2, MFN2, RAG2, NUP42, FRMD4A, GSTO1, CSN2, KCNJ9, BAP1, SLC1A2, BRCA2, AHR, KSR2, MSL2, AOC3, CSTB, TLN1, TBXA2R, ST6GALNAC3, RPS17, SRC, IL11, RGCC, WDR62, MED25, INS, IGFBP5, CYP3A43, OPRD1, GPD2, MYB, IER5, JAK1, EFEMP2, ATP4B, HRG, SLC38A5, C1QTNF12, DDX60, MRPS17, SIPA1L2, PLAAT4, HS3ST5, COLEC11, ANKS1A, PI4K2B, ALOX12, RNPEPL1, VSTM2A, DEFB118, SCFD1, ARID1A, FGR, CRHBP, MEFV, BAIAP3, NAA10, STXBP1, AMPH, MICALL2, CEMIP, FMO4, STXBP4, GRXCR1, FIS1, HPCAL4, BLOC1S2, MAPK3, DHX9, RRS1, FFAR2, OPTN, PIK3R1, ITCH, ATP6V1A, GABRA4, MYBL1, PCYT1B, DDRGK1, GABRQ, ST6GALNAC4, DNAH8, SUV39H2, CHRNB3, CCND1, ANPEP, MEIKIN, ASCL2, CTNNBL1, OR13C8, ENTPD4, COLEC12, CDC42, ASIC5, DYNC2I2, LMOD3, FUS, EIF4EBP2, BCL2L10, LRRK2, TM9SF2, SLF1, NCR1, NCK1, AVPR2, CHEK1, NDUFB3, NDUFV2, BARD1, INO80, ACOT12, FADD, GRIA1, GRIN3A, NPRL3, IRS2, INTU, PAQR7, GIP, PABPN1L, CALHM3, C2CD2L, PNPT1, FMNL2, GPR65, CASP3, UGT1A1, HCN3, S100A12, DNAJC5, DDX1, SLC12A2, HIPK2, USP51, CXCL3, BOLL, NDC1, NDUFB6, SLC38A4, DSTN, ARRB1, TSC1, APELA, KCNN4, ANKRD54, CRIPTO, KAT5, CPB2, GSC, RBM15B, AP1AR, HDGFL3, EP400, MYO1A, TIMM9, GRIN2D, SLC29A3, PPP1R37, OSBPL8, LAMC3, ARID1B, WNT2, RORA, SLC4A11, BRSK1, CXCR1, FUT2, SENP7, ITPKA, BEND3, FTSJ1, BEX1, ENPP4, FURIN, BAK1, ATF7IP, ZIC1, GRID2, EFNA5, CD36, BCL2L1, SKIC8, PRKCG, APBB1IP, PIAS3, NTSR1, PRKCA, TYRO3, KLKB1, SCARB1, RAB14, KAT2A, TEX12, HMGCR, ACOT13, SLC26A7, FDPS, BAG3, KIF1C, PTK6, MED23, ZFPM2, PAX6, CAMK2D, WNT3A, RPE65, HTT, CD300A, COX4I2, KEL, LDLRAD4, PQBP1, PFN1, HBEGF, CTTN, PRKCE, ANXA1, CRISPLD2, SPTAN1, ST3GAL1, FBXL5, UNC13C, SETD5, EFNB2, CC2D1A, IFT88, FAT1, TGFB1, MAPK9, BHLHE40, EXOC4, CENPE, DLST, CDK11A, CNOT8, ATP4A, SYT1, SF3B4, ING2, LEMD3, HECTD1, E2F5, ORM2, FCHO2, WNT7A, SLC9A8, PARK7, ASCL1, GFRAL, CCL7, HAPLN3, SLC1A4, KLHDC8B, PTPN14, AMPD3, SOX18, CAD, BAMBI, TBX2, SAXO1, POT1, SYK, ZBED3, GOLGA8Q, CH25H, AIF1L, ATP6AP1, GFUS, SEMA3D, MAP3K5, CLEC3B, SPARC, IHH, HTRA2, SEPTIN7, AGAP9, H2BC6, DCC, HOMER2, TAF10, CCL20, CLSPN, ITIH1, KHDRBS2, SLC6A13, PLXNA4, TENM4, SCX, RNFT1, MAPK1, RAD23B, TGFB2, PARP1, WNT5A, CCNT2, RLBP1, ALDH4A1, SGIP1, CREB3, NDRG4, ATXN7, CLN3, LOC102724159, SUMF1, TLR2, TP63, MPP2, RHEB, AP2A1, LEF1, CCL3L3, MAGI2, NCKAP1L, STK39, PLA2G4E, C1QTNF1, FBXO7, FLCN, ATF1, KCNJ1, BNC2, CLIC2, IL6, CARD18, PPFIA1, CAMP, RBM4, CTNNAL1, RELA, AVPR1B, ARHGAP12, DPEP1, KLF7, KCNJ18, IKBKB, ANGPTL3, GPLD1, ATP6V1B2, CHRNB2, COPS2, GSTZ1, MAD2L1BP, STYXL1, PLPPR4, DIP2A, LRPPRC, GNAI2, MID1, CD3E, DIP2B, HES1, SH3GLB1, ATP13A1, TTC21A, FLT4, TLX2, GCNT2, STX1A, WDFY1, GABRR3, CCDC51, ARHGAP17, HMOX1, BBS1, MYC, IFNA13, NDUFA2, RPL10L, LPCAT3, SCARB2, TLL1, CPEB4, CCAR1, GCNT4, LYZL4, OR5H15, PTH, EID2, PTAFR, SF3B5, C8orf88, NOG, RBM10, GADD45A, RPS21, NR4A3, CBFB, PSEN1, BGLAP, WNT7B, ATRX, CRYBB3, DPP4, NRP1, GLYATL2, HDAC3, ANAPC15, HTR1B, RGS2, CAPN7, PLK1, NR4A2, SLC1A5, EIF3H, DCLRE1C, DUOX1, DEFA6, SNAP25, PRKN, CCR8, ATP1B4, SUPV3L1, TOLLIP, CR2, GRID2IP, CD83, PTPN12, CRY2, BPNT2, SMARCA5, LGR4, GOT2, RABGEF1, CFTR, ARRDC4, DLL1, CTSH, CFAP221, GON7, MFSD12, ARHGAP35, KPNA1, FGF13, CAV3, SLAMF1, CLASP1, B4GALNT1, NRDE2, GBP2, MYOG, NOTCH1, CLTCL1, KCNIP1, EDDM3A, SLC19A1, ACSM5, RHOA, GABARAP, INPPL1, STX17, VAMP2, PCDH12, KANSL2, RRAGC, CAV2, ETAA1, MSH6, LHX1, IFT57, TNFRSF4, SHH, ENPP6, EEF2K, CLEC4G, EDN3, CATSPER1, KCND2, TRPM4, FGD5, BCOR, CBX3, ANKRD50, PBX1, PEG3, BCL7A, MBLAC1, EPHA3, GALR1, PRKDC, CTBP1, TCTA, ZDHHC21, PTGS1, BUB1B, IL23A, SLC11A1, MAGEA2B, IL17A, SUN2, CENATAC, SEC23A, C8G, NT5C2, EIF2B5, ARHGEF5, ELF1, STC1, VIP, KIAA0319, ENY2, KIT, VNN1, PLA2G12A, LILRB4, ADCY6, DENND10, AZU1, UBE2D2, BRPF1, MYBPC3, IL18, RIPOR2, XDH, MTUS2, UROD, TRIM24, PSME3IP1, RAI1, SYPL2, IL1RAP, NSD2, OGG1, CAPZA3, IRAK2, RNASEL, EMILIN1, LHX6, POU2AF1, PRDM12, PAPOLB, DDIT3, BTG2, TRIM46, MBTD1, HLA-DPA1, H3-3A, AMTN, GDF5, TNRC6B, KIF19, BMP7, FOXO1, CDK11B, CRIP1, KCNN2, VAMP5, TRIOBP, FKBP4, IFI16, INSYN2B, LTF, TMEM80, MAP2, AVP, BIRC6, CRY1, ELAVL4, PSMC5, CSMD1, ARHGAP24, AURKA, PRMT1, HDAC9, SEMA5A, CCL3, FGF21, NPPA, SOX9, RAB13, H4C2, PUM2, SLC30A3, AVIL, LTA, TTC8, CYP3A7, USP15, XKR8, PTGDS, RPL39L, KDM4D, HEY1, RAB11FIP3, ARHGAP44, MPV17L, SEC24B, CD163, RPS28, LPIN2, PRKCI, EPHA4, APLN, HBD, HSD17B4, CDK5RAP1, VAC14, TP53, HOXA5, MFSD2A, DISC1, ITGB1, HDHD5, ANXA8L1, DVL1, DDX27, ARFGEF2, CKMT1B, ATP2C1, GAL, SLC20A1, MAPK14, CSK, IL6ST, LHFPL2, PSMD3, PDGFB, VPS4A, PRDM6, SORL1, ARSJ, CEACAM1, ZW10, DHRS4, SLC27A5, HEY2, ACSM4, LRRC15, DCUN1D2, SPOCK1, URI1, DYNC1H1, KRT85, NKD2, ADRA2B, CTNNB1, SLC9A1, DSCAM, NRXN2, CPT1A, ATP1A1, FAP, KIF23, SC5D, IL23R, SNAP23, SLC2A4, NKX3-1, USP17L2, FUT1, ASTN1, CCL5, BEX3, MSH3, TTK, VTN, RASGRP1, BRK1, SCAF4, SHOC2, AMDHD1, G6PC1, SETMAR, COPG2, DHFR, IGBP1, EPPIN, UBE3A, CER1, ORMDL1, FAM107A, WASHC2C, LDLRAP1, CLECL1, DCAF1, EDA, HNRNPU, EPB41L4A, HIP1R, RARA, LPAR1, HAND1, PPP2CB, RPS7, BTRC, OTUD4, RNF212, LPL, NCAPH2, FUT9, PPM1F, TMEM135, CD1A, CCN2, DOCK8, SALL1, HGF, FRS2, PARP10, GUCA1C, GOT1, CXCR2, MRPL38, CYP4Z1, APOA2, BRD7, HK1, NCOA2, CCL2, GUCY2D, TIE1, CD300LG, GJA5, LARGE1, TBX20, CACNA1E, FARSA, GALP, SAT2, CD320, CASP7, SS18, TLR9, GATA4, TBX21, NCOR1, STARD3, GRIK2, NAA35, CD96, FOXJ1, TRMT61A, KIR2DL4, COX6A2, CDKN2D, ZNF76, DDAH2, KANK3, TNFSF13, MKKS, EGF, TSPAN12, DNAAF19, TPBG, MTOR, NR2E1, PRKCZ, FGL2, RACK1, IFNAR1, RETN, CDK7, CASR, GPR35, SHB, C1QL1, HAUS4, CTNNBIP1, BCL2, ATP9A, H4C1, ITGB1BP1, GPR32, NOD2, DMPK, INSR, UBXN6, FMN2, CCR7, MEX3C, ARHGEF18, KCNJ4, COQ7, PLCB3, CLU, ALKBH8, SLC17A1, DNM1L, CD59, MT3, KIFC1, MTTP, CNOT4, SERPINA3, SYVN1, RRP1B, ANKLE2, DIS3L2, CHMP2B, CROCC, ANKRD27, GUSB, WNT4, RANGRF, NEUROD4, SFRP5, SLC25A5, SLC4A2, SLC17A3, SPEF1, STAC2, FEZ1, MRPS12, SMAD1, NRP2, LILRB1, BCL11B, DIAPH1, CAMSAP1, FUT6, VEGFA, IQGAP3, SASH3, DISP3, STX8, CDC16, SLC60A1, OGDH, ARHGDIG, FOXC2, PREX1, CNTROB, CSF1R, TAF7, SLC12A3, TIPE3, TRIP11, CRTAP, PHLDA2, SEPTIN12

Column: peerj-13-20467-s006.xlsx-c5_go_v2023_2_Hs_symbols-Unnamed_63
Genes (1979): GPC1, AGTR1, OPTN, P2RX4, STX4, EIF3M, RAMP2, DDX17, SMAD5, KCNJ2, ATN1, HAPLN4, FAM110C, ONECUT1, CHRNB4, ATF2, HINFP, EIF3I, MYADM, SEMA3F, ECI2, L3MBTL3, DNAH9, NKX2-5, ZNF469, CIB1, BCAP31, CNOT11, HSPA1A, SLC5A3, ATP5MGL, GABRB3, GPR88, WNT8B, SGSM3, GH1, SRSF12, HSD17B10, SOX4, GNA12, TUT1, CRYBG3, RYR1, GNAZ, HERPUD1, KRIT1, WNT3A, IL6R, EME1, BECN1, POU2F2, SHANK1, CALCR, MUC1, OTC, MAP3K13, AP1S2, KCNQ5, ICMT, GATA1, CBFB, CUL4A, COX8C, VEZT, APOBEC3C, GON7, AGPS, RAD50, COX6B1, PLS1, OR10AD1, BMP4, DCTN3, LMAN1, PRKACA, TAOK3, KDF1, NOTCH1, ZCCHC3, NDUFA3, CASQ1, SMOC2, CARD18, GDF9, FAM156B, EIF4E, DIXDC1, TBX1, KIF5A, H4C11, GNAI3, THOC1, PIF1, MTOR, MRAP2, NRP1, GRIK2, LARP7, PRMT6, HOXA5, SEMA3A, DIRAS3, CAV2, PRKCE, MTMR2, SP100, CMKLR1, FZD5, CDCA8, IGFBP5, KIF2A, ASAH2, FGR, PRL, DNM2, CCR7, EBP, CDK12, JADE3, PAN3, IL23R, ARHGDIG, MIS12, ARID1A, ATOH1, FAAH, AP2S1, SLC17A5, ANKS1B, BET1L, NEUROD1, IGF1R, LRRC19, DFFB, NLRC3, CACNG4, IL6, DNAJB12, SLC30A5, LOXL3, RTN4, HS2ST1, MYH11, FCHSD2, GSK3B, RNF207, DOCK2, SMO, CCN1, CFAP221, AOPEP, DHRS2, ADCY9, MYRF, TXN, CRMP1, KLRC1, MOXD1, RPS23, MAGI2, SLC38A3, TRMT61B, BRAP, DMTN, APLP2, PTPRJ, TMCO1, HLA-DRA, PPARG, ATP2A1, NDUFC2, LHX1, ATP6V0D1, CLEC6A, C20orf173, SPON2, ETNK1, CXCL5, E2F7, SLC7A6, RSL1D1, LDB2, P3H2, MAGEA3, SLC4A11, GABRP, SALL4, INSR, CYBA, BCAR3, NSUN2, NCK2, ESPL1, FMOD, PCDHB13, SAP30, PAQR8, CENPF, UROS, CYP1A2, SYT4, CCL28, KCNJ10, LIMCH1, NGFR, TELO2, EIF2AK3, CEL, SRP68, BMPR1B, RAB7B, MYO15A, PLPP1, GDF6, DENND10, SERPINF2, ACSM6, GIGYF2, IL18, MTM1, TOGARAM1, SLC22A3, ATXN7, ATIC, CHD1, SPSB4, CDKN1A, OR11A1, MICA, DND1, IGF1, TOR1A, CLASP2, JUNB, OPHN1, HYAL3, STX1B, TNF, FGF4, LAMA5, PSMD9, SLFN14, NIPBL, GTPBP3, H3-3A, GPS1, CHST4, H3C8, RBP1, CRYAA, APOC3, SLC25A6, RPH3A, CST7, CYP7B1, TLL2, CD4, ARL4D, SLAMF6, NSG2, KCNMB4, NRDE2, C4BPA, NDUFA5, HAS1, EXOSC5, PASK, NODAL, KDM5A, TMEM35A, UPF2, PIK3C2B, PLA2G10, DOK3, GNAT2, HPCA, ACSS3, MGARP, FBXO22, GP9, F2R, KMT2C, EDN1, PLK1, CHUK, TRAF7, CST9, CLK3, EPB41L4B, TF, FKBP8, IGF2BP1, MED26, ITGB1BP2, SHLD3, VSTM5, RYK, SIRT2, C4BPB, CD28, PROK2, TULP1, SEPTIN9, AKAP8, LMNB1, CCDC38, TLR3, AZU1, OLFM1, APOC2, COBL, UEVLD, BLOC1S5, CRTAM, GABRA5, CPN1, MAPKAPK5, FOXP1, ALDH5A1, CTBP1, EMC2, SYTL4, PPM1A, ERBB2, SFN, RXRB, CD6, CLDN5, THUMPD2, CDK5RAP3, BBS12, IL20RB, RBM46, SPN, THOC7, ARID4B, VAPB, GRXCR2, RUNX3, CLCA1, ARID1B, ESR1, PPIA, TRIM29, BLTP1, NFRKB, SORL1, KCNK1, DISC1, DCDC2, KDM1A, COPS8, SPIRE2, MKS1, PDK1, CD40LG, PARS2, MRPS31, CKMT2, CDKN1B, FAM162A, HGF, ZDHHC3, CDK11B, BCL2, CDC25A, HCRTR2, SMARCA5, TIAM1, LRRK2, PI4KA, TMEM108, GPR27, CFAP144, SOS1, COQ8A, HES5, UCHL3, ADSL, CKS2, IRAK3, SLC5A7, ADCY7, C2, DYRK3, FRK, KANK4, KLF10, PINX1, N4BP1, FGA, MCM8, FBXO31, SLC25A4, FANCM, NRP2, CDH2, SPI1, CTSG, GPD1, EPHA8, MLH1, CD34, SETD1A, HTR2A, CORO1C, CASK, IL17RD, RORA, SERPINE1, CALM3, MARK4, PDGFB, CD86, KLHL40, PGAM4, ERCC3, PPP1R3B, TMIGD1, PFN2, AUTS2, TGFB3, TRHDE, ING2, ENTPD7, ARRB2, CNMD, ERMAP, PLSCR1, BEST4, BHLHE40, SNAP29, ACSM5, CDC37, KCNJ5, CLASP1, ARL2BP, RNF112, SH2D1A, ETFA, ST8SIA2, PCID2, HMGCR, DNAAF2, CRADD, SLC30A4, NDEL1, DNAH5, HYAL1, PAX6, IL12A, TAF11L4, OTOP1, ARHGEF1, GALNT11, SNAI1, STING1, LIF, ME2, AQP3, CDC20, ASB9, HOXB3, CD2AP, FGF13, SGF29, NAA11, DNAJC10, CBL, RPL11, ALG8, TBCD, ENPP1, CDC7, LGR5, PPFIA1, NDUFS3, HMOX1, CUL9, SFRP1, CLDN6, NR4A3, MAP4K1, FSIP2, RHAG, IFNB1, POP1, HTT, FUOM, ASF1B, TMEM102, PTGS2, MEIS2, VPS18, RACGAP1, KRT74, HLA-B, NCALD, GNAS, NDUFS4, MYF6, TENM1, EEF1A1, SP1, GCLM, PPP1R3E, CCND3, TXK, PADI2, CYP2D6, H3-5, PGLYRP4, INPP5D, LRTM2, HTRA2, SANBR, LYZL6, PHACTR4, KIF3A, RASGRP1, SH2B3, ALPK2, CD1B, RAG1, ANO1, MAML1, PDIA6, EBF2, DNM3, FGF8, BLMH, ANKS1A, RAB44, SLC29A4, GPC5, RFX3, SLIT1, BCL6, HLCS, DDRGK1, DDR1, KIF24, BTC, SYT11, PDXP, GSN, RAB1A, TLR5, KIF20B, VPS54, C12orf57, TMF1, PPP3R1, LHX2, SYNPO2L, GPX1, MYH2, AMOTL2, HOOK1, LRWD1, CEMIP, CDH1, NXT1, DUOX1, ATF5, CRY2, CITED2, CACNA1E, CPD, TP53BP1, DTNBP1, CLTB, KAT2B, PGAP4, GATA2, CEP57L1, ZAR1L, CDK5R2, KCNIP2, CD2, BCL2L1, DRD5, INHBA, KIF2B, ATP6V0C, PTPN2, DEFB103A, TMEM182, NAA38, MID1IP1, MBD3, SYT2, ATP4A, TRAPPC8, HLA-A, APOA4, GBP3, CD74, CLCN6, ST6GALNAC4, BAX, SERPINA5, CD163L1, EP300, KDM4D, MT-CO1, TAF11, ST6GALNAC5, HBM, CHD8, ITGB1BP1, CYTH3, UTP18, RIOK1, CCDC85A, RAB17, OR13C9, C3, CDS1, SMC3, CASP3, FZD10, NDUFB4, WNT1, PIK3R1, STXBP1, SPTB, ARID5A, SF3A3, ITGB3, LEP, WNK1, CSHL1, USP25, CPT1B, IL13RA2, SLC60A2, PIWIL1, STAC, GPR21, ATP6V1C1, ITGA1, ATP6V1B1, ERCC5, CDH7, SYNJ2, CDK5, CRHR1, PAFAH1B1, NF2, KPNA2, XPNPEP3, PLA2G4C, OLIG2, TERF2, CFAP251, FGF5, SH3BP4, CHMP3, GLRA1, PDE4B, CTNNB1, SLC25A27, GOLGA8T, SYT5, DLG4, NEDD9, FGF10, BBLN, CXCR2, IL2, PDCD1, ELOVL4, NUP43, NGF, CTF1, SLIRP, ARHGAP17, DDX39B, RRM2B, ALOX12, HPX, SMAD3, VPS33B, LARP4, CEACAM1, SERP1, CCNO, SLC6A9, SLC27A6, MCM2, PDE9A, HDAC3, EMP2, CADPS, CSNK1A1, FTSJ3, SOD1, DLL1, PDCD5, WDFY2, GPAT4, TBX3, SLC2A13, CCR3, NOX1, RYR3, ASH2L, POLA1, CCN2, QRFP, CFAP43, UCP2, CBX8, FBN1, PTPRF, TOMM70, APOF, SEC23B, HSPD1, RBPJ, CHRNB3, GAREM1, SPRED1, NELL1, FABP4, OGFOD3, TLR6, ADGRG1, GBA1, ULK1, TDRD1, JAG1, ATG5, POLR3C, IFNA14, RB1, MAP3K7, HPSE, H2BC7, BRSK2, PPM1E, ZBTB20, CRYBA1, SIRT3, H4C3, SLC38A5, TSKU, SERPING1, FYN, SLC30A1, PDIA4, RASAL1, ANXA1, GABRA4, MAPK8, ATP9A, TFG, ANXA6, FBLN5, ZW10, CENPX, GDPD3, RPS6, APOC1, TCP1, FUT3, MSX1, GOPC, HSDL2, CDK9, CXADR, PAXIP1, CNIH2, CLEC7A, BEX4, FAT2, COL14A1, GPR18, NEK7, HEY2, FUT2, GSTP1, SLC2A1, FLT1, CASP8, GRIP2, UBIAD1, AOC1, CYP2R1, UBA2, LILRB1, TRIM16, BST2, TMEM67, NCSTN, MYH3, GUCY2F, FFAR3, SUDS3, CRYZL2P-SEC16B, TWIST2, MEIOB, HNRNPU, CEP55, CHRM1, ATP6V0E2, PKD2, MRPS18A, CISH, MPL, DHTKD1, SMN1, ARHGAP42, DCAF13, HMGB1, CLN8, CCL23, PTK2B, HHLA2, CDK8, BPIFB3, NFE2L2, VIL1, CALR, TBXAS1, CCL20, LMX1A, NF1, ANXA7, XKR9, CACNA1C, SLC34A2, CNOT9, MEIS1, E2F1, CDC73, DAAM2, CASQ2, MAPK1, CDC42, LRP1, SLC17A4, CUX1, TMEM129, MBTPS1, CAPN2, NNMT, MEP1B, WNT2B, DUSP1, CPSF3, IL4I1, IL36R, SLC17A2, CDH4, LOXL1, CELSR2, EIF4H, UBE2D3, ATP4B, ARHGAP18, PYCR3, MUC21, DEFA1, BPY2, PTK7, GRIA2, DUOX2, HMGN1, SGCB, GPI, CRYM, CPTP, IL27RA, FLOT1, DUSP23, DCUN1D3, QKI, C7, RAB21, GRIA1, FZD9, MGMT, LAP3, PGAM1, FKBP1B, ZNF385A, C9, RNF212B, CGAS, DPYS, BATF, PTPRM, ANGPT4, PIK3C3, CDX2, SHH, ATF4, PRKCB, EFR3A, CRB2, TMEM190, CLEC4G, HIF1A, MTA2, BLOC1S3, SLC26A6, EXOC5, RBP4, BABAM2, CBLC, CCAR2, CYP1A1, NR2F2, AQP11, TGFBR1, CDK20, SNAP25, RPS19, LPIN3, CSNK1D, MTHFR, NCOA3, CHRNB2, TJP3, CDKL5, NOS3, GK5, DHX29, MAP3K14, PIM1, HOXD9, GATAD2A, FBL, ANXA2, POM121L2, TIFAB, TRIM24, GADD45GIP1, DAGLA, SAP130, MED9, MAK, LNPK, LTBP1, PLAUR, TARBP2, CCL7, ARMCX5-GPRASP2, GTF2F1, AVP, CEP43, SCN11A, RBX1, CACNA1D, CLTRN, HSD17B4, FOXP3, AGK, NUBP1, MAP6D1, PICALM, EGR1, TSPOAP1, CFTR, COL17A1, ATP6V0E1, OTOF, TOP2B, TMED7, DDX4, GRID1, COLEC12, NDUFB7, HAUS5, FADD, DLGAP5, DUSP3, PKP2, ARHGEF5, SLC17A8, ANGEL2, PTEN, BICD1, CDH11, KCNE1, FGFR2, DUS1L, RPGRIP1L, PRKCD, PRPS1, MBTPS2, CLDN12, CLDN34, PTGER4, BAIAP2, XCL1, USP16, TP63, PDE4D, AGBL2, PSMC3, ARL6IP1, CAPZB, CRLF1, CDKN1C, ITPR1, THBS1, TTC8, LRP3, MED7, APC, VDAC2, TACSTD2, DYNLT1, TTC21B, RRAGA, ASAP1, CD200, SPARCL1, MEIG1, AOX1, LHCGR, PRKN, ENG, ACBD5, CACNB3, FABP5, RAB3A, PDCD4, CXCL10, OGDH, NECTIN2, RILP, CYP1B1, CTNNBIP1, CALCB, CSPG4, VANGL1, EIF2B2, MYO1A, SLX1A, RHEBL1, NEUROG3, EXT1, NPY5R, FOXO1, RALA, ARHGAP25, STAT3, DDX3X, RETREG3, TPSAB1, ATE1, ATP2C1, MUL1, OSBPL9, COL9A3, LRP8, ENO1, EFNB3, BCL2L11, XKR6, GCG, SIX1, HCLS1, ADCY10, ARX, PLA2G1B, PLCB1, JADE2, PHF1, GRIN3A, SNCG, AP3B1, IGF2R, BOK, MICU3, CSAG1, SLC25A25, UBE2D1, HRAS, CYP46A1, HSD17B7, CD38, XRCC3, WDR5B, BEX2, KRT86, PAPOLG, COL19A1, CPLANE2, UHRF1, DSP, EDNRA, FOLR2, RUNX1, TNN, TNFRSF11B, GJC1, PRDM7, TNRC6C, CXCL12, RAD17, BARD1, CC2D1B, AIF1, ARHGAP21, NDUFA7, CCL11, TPR, SCN10A, SNF8, DHX34, ATP6V0B, ANTKMT, MT-ATP8, CLN6, ARHGEF15, OPRK1, CDKL3, THY1, RAC2, FANCD2, RC3H2, KCNJ8, VEGFA, GIPR, TNIK, FLNA, ANAPC2, APOBEC1, DDB1, ACP6, WNT5A, DHX30, ARHGEF18, H3-3B, GABARAPL1, ENPP7, CDK7, TTBK1, CLU, MAP2K5, IL26, KHDRBS3, HLA-DPB1, STX19, INPP5K, CHMP4B, HTR1B, ATP5F1A, ATG12, AR, IRAK1, ANGPTL4, SOCS4, JPH4, SEMA5A, TREM2, HRH1, TCOF1, ATP8A2, AIRE, PPP3CA, NMT1, CSGALNACT1, GOT1, PDE8B, TEAD1, TWF1, PCOLCE2, HAND2, ALOX15, POLD1, LIAT1, NLGN2, BRCC3, CRY1, CDKN2B, SLC17A6, H2BC13, PRG3, HEXIM2, SCAP, HSF1, SLC24A4, GOLGA8N, PARP1, RSAD2, BGN, RAD52, TACR2, CHMP1A, CSF1R, ARRB1, SIDT2, SUFU, CSNK2A1, HSP90B1, EGFR, HDAC2, GRIN3B, CHMP1B, HCN1, HSP90AA1, LRRC8E, NAGS, HNF1B, TRAM1, AUNIP, MYO6, CCSAP, MAG, FOXJ2, GPRC5A, HSPB1, TLR9, IFNA8, BIRC7, LETM1, RAB10, TWIST1, UCHL1, DPH6, PKHD1, PLB1, SLC11A1, NPPA, VANGL2, GCK, POU3F1, COMMD7, GUCY2D, CAT, CA2, SDR16C5, ATL1, REST, C2CD5, RNF139, RNASEK, ATRAID, MSX2, CLIP3, LRP5, CDH5, MYO1B, PLCG2, OR10G8, MRPL39, USP17L20, SLC6A4, ROCK1, MECP2, GPT, FBXL15, SIPA1L3, GBX2, ALDH8A1, PSEN1, IL5, PDGFC, HORMAD1, CBLN1, ASL, LUZP4, SCAF8, MT-ND3, CARNMT1, CHD7, AVPR1A, CCL4, RNFT2, SULT6B1, FGF7, ANGPT1, AQP8, ATP5PO, FGFR3, HTR5A, CDKN2C, CYP17A1, ILF3, DHX9, ISG20, LYPD1, HCN4, GSX2, CDH17, MTDH, SIRPA, APPL1, FCGR2B, IFT122, MSMP, SPTSSA, HDAC7, WNT3, CD55, PDIA3, GABARAPL2, RGS14, DHDDS, HIP1R, BMP7, TBX2, NOP53, NFAT5, C3orf38, FXR2, TRIM6, FASTKD1, CTNNA1, MT-ATP6, HDAC9, GAPT, PCTP, NR1H4, VPS35, MSH4, BCORL1, ASH1L, MLIP, RAB3C, HABP4, TGFB1, CCDC85B, CCN3, CAV3, FOXF1, IL1B, PEMT, CYB5A, SMAD7, ATF3, ATP2B1, PAK1, KLHL22, DMD, ERN1, CD1C, GRB2, NOS1, GRIK3, MAPKBP1, DKK2, GDF10, DNM1L, SLC38A6, FBXW7, PLCB4, CHP1, MEF2C, H2AX, OSR1, ADRA2C, COX17, HACL1, LYNX1, CTTN, MGAT1, BID, BNIP1, LILRB2, LRSAM1, ISL1, ENPP2, CNOT6, ATP2B4, TIMP1, RBM42, MMP2, DDX11, FMO4, NDUFB3, MED1, SEPTIN7, DERL2, EPHB1, SNX4, EPHA4, SNX6, SRGAP2, BCAT2, MIF, GPER1, BRSK1, DMPK, LILRB4, WDHD1, EPHB2, ARF4, BCOR, FN1, TMEM14A, CALM2, EIPR1, SKIL, TTC12, ARF1, MDM2, FGFR4, NUMA1, KIR2DL4, E2F3, APELA, PIP5K1A, HERC3, DVL2, CLN3, PLA2G2D, CA4, MRPL38, CYFIP2, ZC3H4, PCSK9, KNL1, IFI16, ERAL1, PPP1CB, COPZ1, NEURL1, PLD1, TAF10, MCL1, KCNE3, STRADB, ANLN, SETD2, MMRN1, CSF2, PPT1, ARG1, FASLG, C3AR1, DUSP22, TAF1B, BMPR2, RGS2, ATP6V1F, APBA3, GPR37, STUB1, KMO, EFNA5, HS6ST1, L1CAM, RNASE10, ATXN3, HPS6, SLC46A1, ARID4A, ATP1A2, OBSL1, CYP4X1, SCNN1G, MED12, GSTM2, GOLGA8R, CALHM3, FCAR, ASPM, CAV1, SALL1, ITPKB, HPGD, F13A1, ZC3H12A, BAD, MYC, CUL7, SMAD1, HUWE1, RAC1, GLI3, ZWINT, ZWILCH, TSPO2, UPK3A, ASTN2, NPR3, RACK1, APRT, BTN3A2, PIAS1, FMNL3, CD1D, AK6, SOCS1, CAMK2B, KRT36, BMP5, CYP3A5, ACSBG2, GRIN1, ARNT, EMB, COG6, OGT, GABRR1, ALOX5AP, SELENON, KAT5, MFSD2A, TEX15, TFRC, NEFL, POU4F1, MYOC, MRPS14, SPATA6, PRELID2, CIITA, SCIMP, DLX1, MYH6, MTMR9, DHCR24, EIF4A3, CSTL1, INHA, HDGF, PHB2, FEM1B, OARD1, BBS4, CSDE1, BORA, EMILIN1, BCL7B, NUDT10, ATP13A2, NR1H2, GPNMB, AIMP1, SLC7A11, HYAL2, HNRNPK, OR5H2, SATL1, LARGE1, ARRDC3, DLX5, ADH4, GSK3A, RAPSN, SLC46A2, OXTR, CDC16, DENND1B, STC2, CWC15, SCYL1, ATP10A, GNAI1, PLCL2, CD70, AMDHD2, ROCK2, AURKAIP1, F10, RAB13, F2RL1, BRD4, KCNQ1, IL18RAP, CLDN19, SEMA3C, PEX19, TM6SF2, CPT1A, KCTD17, SRRT, CD3D, SBDS, PPID, RBM24, CD80, RAD23B, DHX36, RBM14, PELI1, DCP1B, CTNND1, PECAM1, FOXL2, HACD3, CABP1, HMCES, CEBPB, EPS8, VPS4B, CX3CR1, FERMT1, PCYT2, ELOVL6, SMTNL1, KANSL3, M6PR, LBP, FGF2, PARK7, IL2RA, NDUFV3, CD84, ARID5B, TFB1M, ATP6AP2, GLI1, AP2M1, SH3GLB1, ARID3A, CAMK2G, CRK, VMA21, PRTFDC1, VAMP3, HLX, NDUFAB1, NCK1, PTPN11, MAP2K6, NUDT16L1, TMED2, AP1AR, TTLL12, PDPN, ANXA8L1, ZPR1, PSMC6, DRD3, BCL11A, B2M, MAPT, NR3C1, ATP2B2, NCF1, EMX1, CEACAM3, B4GALT3, INTS3, SELENOS, CD8A, FEZF1, NT5E, BRIP1, JAK1, FKBP4, MCF2, ITIH1, SORBS1, ITIH2, BRAT1, LGR4, LRRC49, TDG, PLA2G4F, SNX30, GHRL, SRC, CLN5, BRAF, PDE10A, LGMN, CAPN3, IRGM, MMP27, APOBEC4, GPR55, CXCL13, LSM11, AKAP6, TERF2IP, UBE2B, GALNT17, PKD1, PRKAA2, KIT, CABP4, SLF2, NUS1, SLC20A2, MVB12A, SLC35B2, GFUS, VCL, CACNG2, PPM1G, CNOT8, FBP2, LEMD3, TRIM68, IRX1, F2RL3, CNTF, CARD10, GAA, ARHGAP6, RAB3GAP2, FZD3, HAP1, CAMSAP2, NUDT12, LGALS9B, IL10, GRM1, PROM1, COL1A1, RELB, DYNLT4, CCDC66, CEP120, PBX1, SF3B6, ASS1, GHSR, CD9, APOOL, MAPK3, AP3M2, TADA2A, DGKQ, SYNE2, DYNC2LI1, ST6GAL1, LZTS2, PRKCI, SDC1, JAK2, HPGDS, AJM1, AP2A2, RPS29, GDF3, TAS2R5, LATS1, FRMPD2, CORO1A, IL1RAPL1, TOP2A, CDK1, C8orf44-SGK3, DPEP1, BOLA3, ANKRD1, KHDC3L, EPO, LRRC4B, CCR9, BLOC1S2, SEMA3E, G6PC3, TUSC2, NR1H3, DMC1, EPHA5, BAP1, ANKRA2, FNIP1, STRA6, S100A14, SIX3, ORMDL2, HTR3D, HOMER1, FLOT2, FOSL2, OAZ1, HOXD11, CTHRC1, MED24, ASCL2, TP53, AKT1, CCL8, RRAGD, CD14, FOSL1, CYFIP1, TAF8, PYHIN1, LGALS9, OR2A4, APOLD1, CXCR3, RSAD1, KRTAP12-3, ARPC2, SMYD5, HADH, DSCC1, CALCA, FARSB, SF3B5, SLC17A3, PSMD4, GEMIN4, EPPK1, MAD2L2, SRP9, PTPRO, BAIAP2L2, MSL3, BAZ1B, ANGPTL3, HOXD10, FGF19, SIAH3, RNF34, GPAT2, ELOVL1, DENND6B, MTCH1, ATP5MG, FLCN, KRT6A, MBTD1, TPP1, THUMPD3, IGSF11, KLHL31, THRAP3, ARFIP1, BTK, AXL, PUM2, ELANE, TAF7L, CCN4, LYPLA2, LYPD8, FCRL5, MAGEF1, TNFSF13B, ISLR2, DLC1, STAP1, ATP5F1B, FOS, PFKP, CHRNA7, CCR4, CACNB4, BAG4, IL13, TSLIG2, FH, RAB11FIP5, GHITM, IFNAR2, SMARCAD1, PRDX6, TRAF2, PLG, NIN, SLC1A6, HSPB8, TYRO3, MAPK9, SF1, APLNR, COX5A, BICRA, FRMD4B, PROX1, LCN2, EPHA7, GCLC, SNW1, LRCOL1, AK5, ACOT2, TNFRSF11A, CHRND, LAPTM5, CYP4B1, BACH1, UGCG, SOX6, FKBP1A, LIMD1, GGACT, CTBP2, CDC5L, PA2G4, ATAT1, PNPT1, TNC, LCE7A, SNAI2, KIF6, ALDOA, SWAP70, HLA-DRB3, HSPA8, CDT1, DZIP1, IFNK, UBE3C, BBS10, UGDH, BIN3, DCST1, HBQ1, ARHGEF2, CATSPER2, CHRNA3, ZMYND8, VAMP2, PLA2G12B, FUT7, MAP1A, EYA3, GPRC5B, GPSM3, ITGAX, NTF3, EDAR, KCNJ13, C1QL1, PLP1, BSCL2, SESTD1, TNFSF4, TRIB3, GK2, GBA2, NIBAN2, UVRAG, DEFB113, MISO1, MRPL46, SLC1A5, SLC30A7, PSAT1, SLC6A14, APLN, EPC1, CACNA1F, BRPF3, BLM, HBE1, CCNB1, GJA1, PDCD1LG2, DDO, CNOT1, NEK2, LPAR1, POLDIP2, ERI1, CCL21, CHMP4C, AHSG, STAC3, KCNMA1, HFE, NOG, ARHGAP4, CREB1, SETDB2, GATA4, CPHXL2, XBP1, TOB1, APC2, CCDC124, E4F1, ALKBH1, AKIRIN1, RRH, CCT3, SNCA, JPH2, AXIN1, DBNDD1, TRIAP1
